Paper: PMC12371790
Gene lists read by software from the paper's tables and supplementary files (Rummagene). Names were converted to human gene symbols, whatever the organism studied; row order is not kept.

Column: JAN-81-5603-s001.docx-1-
Genes (14): PSMD1 RPS13 RPS15 RPS16 RPS17 RPS18 RPS19 RPS20 RPS21 RPS23 RPS24 RPS25 RPS26 RPS5

Column: JAN-81-5603-s001.docx-4-Set
Genes (18): FAU HTR1E RPS13 RPS15 RPS16 RPS17 RPS18 RPS19 RPS20 RPS21 RPS23 RPS24 RPS25 RPS26 RPS27 RPS28 RPS29 RPS5
